Paper: PMC9314667 (part 5 of 6)
Source: Rummagene, which extracts columns of genes from supplementary tables. Genes are given as human symbols even where the study used another organism, and not in the table's order.

Column: Table_1.xlsx-Regulons-NR3C1
Genes (10): CDC42BPA DLGAP4 ERLIN2 LRRC41 NDRG3 NR3C1 PIGN QRICH1 SUPT3H ZC3H11A

Column: Table_1.xlsx-Regulons-IRF1
Genes (246): A4GALT ABCB1 ADAM19 ADAMTS12 ADAMTSL1 ADGRL4 ADM AGPAT4 AGRN ALCAM ANKRD42 AOX1 APOL1 APOL3 ARRDC3 ATL3 ATP8B3 B2M B3GALT5 B9D2 BCAR1 BCAR3 BCL3 BDKRB1 BHLHE40 BIRC3 BMP1 BOD1 C1QTNF1 C1R C1S C6orf141 C8orf48 CASP3 CASP4 CCBE1 CCL2 CD82 CDK15 CFAP299 CLDN1 CLEC2B CLIC2 COL12A1 COL4A5 COL6A2 CPA3 CRABP2 CRAT CRYZL1 CSF1 CXCL3 CYB5A CYP20A1 DALRD3 DAP DCBLD1 DKK1 DNAJB4 DNAJC10 DNAJC25 DNALI1 DNASE1L1 DPF3 DSEL DUSP8 DYNLT1 DYRK1B E2F8 ECE1 EDIL3 EFEMP1 EGFR ENC1 ENG EREG EVI2A EVI2B F2R FAM120AOS FAM3A FHL3 FIBCD1 FOXA1 G0S2 GADD45B GAS6 GBP4 GDA GLIS2 HEMK2 HERPUD2 HOXC13 HOXC9 IFI44 IFIT2 IL15 IL1B IL6ST IL7R INF2 IPPK IRF1 IRX3 ITGA2 ITM2B JAG1 JPH2 JUN KCNK1 KLF10 KLHL23 LAMA3 LAMB2 LGR4 LIFR LIMK1 LOXL2 LPAR1 LPIN2 LTBP3 MAP3K3 MAP3K5 MAP3K9 MAPKAPK3 MEIS2 MGMT MIER1 MSRB3 MYCT1 NALF1 NCK1 NFIX NFKB2 NFKBIA NMI NPTX1 NR2F1 NR3C1 NRG1 NRIP1 NRP1 OAS2 OSR2 OTUD4 PARP9 PDGFB PDGFC PDLIM5 PEX2 PHLDA1 PLA2G4C PLAAT4 PLAU POC1A POSTN PPARG PPP3CA PRCP PRKCA PSD3 PSG5 PTPRN2 PXDN RAB23 RAI14 RASGRF2 RASSF1 RBM43 RBM7 RDH10 RGS17 RUNX2 S100A3 SAMD9 SAMD9L SAMHD1 SCYL2 SDC4 SERPINB2 SERPINE1 SERTAD3 SIAH1 SIRPB1 SIX1 SLC14A1 SLC25A38 SLC46A3 SLIT2 SMOX SNAP25 SNRPB SOX9 SP140L SPTLC3 SQOR SRCAP SSBP1 SSC5D STAM2 STAT3 STEAP3 STX1A SUN1 SYCP2 SYDE1 SYNJ2 TAF2 TAP1 TBX3 TCEAL1 TCF4 TIFA TIPARP TM2D2 TMEM132A TMEM156 TMEM200A TMEM45A TMEM92 TNPO1 TOX2 TRAF2 TRAIP TREX1 TRIM25 TRIM5 TRIM56 VASP VIT WASL WEE1 WNT5A WNT7B XRCC2 ZC3H18 ZC3H7B ZC3HAV1 ZIC2 ZMIZ2 ZNF445 ZNF569 ZNF703 ZNF808 ZNF836 ZSCAN2

Column: Table_1.xlsx-Regulons-FOSL2
Genes (654): AAK1 ABCC3 ABCG2 ABHD11 ABHD3 ABI2 ABLIM3 ACO1 ACSL4 ACVR1 ADAM12 ADAMTS6 ADCK2 ADI1 ADNP AGPAT4 AGPS AGRN AGTPBP1 AHR AKT1 ALKBH5 ALPK2 ALS2 AMIGO2 AMOTL2 AMPD2 ANAPC1 ANKRD1 ANKRD13A ANKRD52 ANXA10 AOPEP APOBEC3B APPBP2 ARF6 ARHGAP10 ARHGEF10 ARHGEF12 ARHGEF17 ARHGEF18 ARL4C ARMC8 ARRDC1 ARSJ ASAP1 ASAP2 ASB1 ASPH ATF5 ATP1B1 ATP5MC1 ATXN1 B3GNT5 B4GALT1 BAG2 BAIAP2L1 BCAR3 BCAS1 BCOR BCR BEND6 BEST3 BIRC3 BMP1 BOK BRWD3 BTBD10 C1orf198 C6orf141 CAB39 CACNA1E CACNB3 CACNG4 CAMK1 CAMK2G CANT1 CAP2 CAV2 CBL CBX8 CCBE1 CCDC150 CCDC186 CCDC57 CCDC80 CCDC88A CCN1 CD163L1 CDA CDC14B CDH2 CDK12 CDK15 CDKN2C CFLAR CHPF2 CITED2 CKAP4 CLCF1 CLDN12 CLDN14 CLIP1 CLOCK CLTB CMPK1 CNOT12 CNOT4 COBLL1 COL12A1 COL13A1 COL18A1 COL7A1 COLEC10 CORO1C CPA4 CREB3L1 CREB5 CREBBP CSF1 CSNK1D CTDSP1 CTNNBL1 CUEDC1 CUL1 CUL4B CYLD CYP2S1 DAP DAPK3 DARS1 DDX42 DENND2A DGCR2 DGKD DGKZ DGLUCY DIAPH3 DIO2 DLGAP4 DNAH11 DNER DNMBP DOCK2 DOP1B DPF3 DPYD DSEL DST DUSP1 DYNC1I2 DYNLL2 EDN1 EEF1A2 EEIG1 EFNB2 EHD1 EIF5 ELFN2 ELL2 ELOVL5 EMD EN2 ENC1 ENOSF1 ENPP2 ENTPD4 EPAS1 EPHB2 EPHX1 ERGIC1 ERLIN2 ESS2 ESYT1 ESYT2 ETS2 EVC EVI2A EVI2B EXT1 EYA4 EZR F2R F2RL1 F2RL2 F3 FADS3 FAM107B FAM120A FAM167A FAM171A1 FAM20C FAM24B FAM3A FAM50A FBN1 FBXO32 FERMT2 FERMT3 FGF13 FGF2 FHL2 FIGN FLII FLNA FLNC FNDC3B FOSL1 FOSL2 FOXA1 FOXN2 FOXN3 FOXO3 FOXP1 FSD1L FSTL3 FURIN FZR1 G0S2 GABRE GADD45A GADD45B GALNT2 GAS2L1 GATA6 GCH1 GCNT2 GEM GIGYF2 GLI2 GLIPR1 GLIS3 GLRB GNA12 GPC1 GPR176 GPRC5A HBEGF HDAC7 HDHD3 HDHD5 HDX HEBP2 HEG1 HES6 HGS HK1 HNMT HOOK2 HOXC8 HPCAL1 HRH1 HSF2BP HSPA4L HTATIP2 HTATSF1 HYCC2 ID1 IDS IFFO1 IFFO2 IGFN1 IKBKG IL11 IL13RA1 IL1R1 IL6 ILF3 ING2 ING3 INPP5A INTS7 IRAK1 IRF2BP2 IRGQ IRS1 ITGA5 JAK1 JUN KCNK6 KDELR2 KDSR KIAA1549 KIF21A KIF3B KLC1 KLF3 KLF7 KLHL4 KRT34 KRT80 L1CAM LAMB3 LARP6 LAT LETM2 LIMS1 LMBR1 LMNB2 LNPK LNX1 LPAR1 LPGAT1 LRFN4 LRRFIP1 LSM14B LYPD1 MAFF MAFG MAFK MAGEA10 MAMLD1 MAP3K4 MAP3K9 MAPK8 MARK3 MBNL1 MCUB MDFIC MDM2 ME2 MGAT5B MIB1 MICAL2 MICALL1 MID1 MIGA1 MLPH MMP1 MRPL4 MYEOV MYH9 MYL12A MYLK MYPN NAA25 NACC1 NACC2 NAV1 NAV2 NCAPD2 NCEH1 NCOA7 NECTIN2 NECTIN3 NEK6 NET1 NETO2 NEXN NF2 NFE2L1 NHS NIBAN2 NINJ1 NMT2 NOL4L NOTCH2 NPC1 NPLOC4 NPPB NR1D2 NR3C1 NRG1 NRIP3 NRXN3 NTN4 NUAK1 NUAK2 NUP205 NXPH4 NXT2 OCLN ODC1 ODF2 OLFML2A OPN3 ORC2 OSMR PABPN1 PALLD PAPSS2 PARP2 PCGF5 PCNX1 PDCD1LG2 PDGFA PDGFC PDPK1 PDZD8 PER2 PGPEP1 PGRMC2 PHC3 PHKA1 PHLDB1 PHOSPHO2 PID1 PIK3C2B PIK3C3 PILRB PIP5K1C PKP3 PKP4 PLAU PLAUR PLEK2 PLK2 PLOD2 PLXNB2 PMAIP1 PNPLA6 POGK POMZP3 PORCN POT1 PPP1R13L PPP1R14A PPP1R1C PPP2R2D PPP3CA PPP6R2 PRDM8 PRKAG2 PRKCA PSD3 PTHLH PTMA PTMS PTPN11 PTPRB PTPRR PTPRU QTGAL RAB22A RAB23 RAB27B RAB31 RAB3B RAB3GAP1 RAB5IF RAC2 RAD54L2 RALY RANGAP1 RAP2C RAPGEF1 RASAL2 RB1 RBBP8 RBM14 RBMS1 RBPMS RC3H2 RCE1 REPIN1 RETREG3 RFK RGS17 RHOBTB1 RIPK2 RNF10 RNF11 RNF121 RNF213 RNF220 ROCK1 RORB ROS1 RPS6KA4 RPTOR RRAS2 RREB1 RRM2 RTL6 RUNX2 SAMD10 SAMD4A SCARA3 SCN9A SDC1 SDK1 SEC16A SEC23A SEC24D SEH1L SEMA3A SEMA3C SEMA3D SERPINE1 SGSM2 SH2D5 SH3BP4 SH3GL1 SH3GLB2 SHB SHISAL1 SIRT7 SLAIN2 SLC25A37 SLC27A4 SLC29A1 SLC2A1 SLC35D1 SLC35F2 SLC38A6 SLC39A4 SLC4A2 SLC4A7 SLC6A6 SLC7A1 SLC8A1 SLC9D1 SLFN12 SLIT2 SLMAP SMAD3 SMAP1 SMARCD3 SMCHD1 SMG1 SMURF1 SMURF2 SMYD3 SNAP25 SNAPC1 SOCS3 SOX12 SOX9 SPATA4 SPEG SPHK1 SPINT2 SPOCD1 SPOCK1 SPTLC3 SRF SSH2 ST6GALNAC4 STAM2 STARD13 STAT6 STAU2 STC2 STEAP3 STIL STIM1 STK35 STK39 STK40 STX1A SURF4 SYNJ2 TACC2 TAF10 TBC1D2 TBC1D23 TBC1D2B TBX3 TCAF1 TCEAL1 TCF3 TEAD4 TENT4A TEX2 TFPI TGFBI TGFBR2 THAP12 THAP4 THOC1 THRB TIMP2 TJP1 TJP2 TLK1 TMEM127 TMEM156 TMEM168 TMEM185B TMEM200A TMEM40 TNFAIP2 TNFRSF11B TNFRSF21 TOMM34 TOX2 TPBG TPST2 TRABD TRAK1 TRAM2 TRAPPC10 TRERF1 TRIM25 TRIM56 TRIML2 TRIP6 TRMT2B TSC22D2 TSPAN12 TSPAN5 TUBA4A TYK2 UBAP2 UBE2H UBE2J2 UBE2QL1 UBE2R2 UBE2Z UBN1 UBQLN2 UBR5 UCK2 UNC119B UNKL UPF1 URGCP USP12 USP14 USP32 UTRN VAMP4 VASP VAV2 VAV3 VCL VEGFC VIPR1 VPS4A VRK2 WASL WEE1 WNT5A XIAP YAP1 YTHDF1 YWHAH YY1 ZDHHC2 ZDHHC9 ZIC2 ZMIZ1 ZMIZ2 ZNF175 ZNF207 ZNF274 ZNF3 ZNF384 ZNF426 ZNF462 ZNF629 ZNF827 ZSWIM6 ZYX

Column: Table_1.xlsx-Regulons-ATF5
Genes (966): AAK1 ABCB8 ABCF2 ABCG2 ABHD11 ABHD5 ABLIM1 ACAA1 ACO1 ACOT13 ACSL4 ACTG1 ACTN1 ACTR1B ADAM9 ADAMTS12 ADAMTS6 ADM AGPAT4 AGRN AGTPBP1 AHI1 AHR AKAP11 AKAP8 AKT1 AKT2 ALCAM ALKBH5 ALPK2 AMIGO2 AMN1 AMOTL2 AMPD3 ANAPC11 ANKRD1 ANKRD12 ANKRD30B ANKRD52 ANO10 ANTXR2 AOPEP AP1G1 AP2A2 AP2B1 AP2M1 APBB2 APOL3 ARF6 ARFGEF1 ARFGEF2 ARHGAP23 ARHGAP24 ARHGEF10 ARHGEF12 ARIH2 ARL2BP ARL4C ARL6IP1 ARRDC3 ARSJ ASAP2 ASCC3 ASL ASPHD1 ATF3 ATF5 ATG101 ATG4A ATG5 ATG7 ATL2 ATL3 ATP10D ATP13A3 ATP1B1 ATRX ATXN1L AZIN1 B3GNT5 BABAM2 BACH2 BAG5 BAHD1 BAP1 BASP1 BAX BAZ1A BBS7 BCAR1 BCL3 BCL9L BCR BDKRB1 BEND6 BEX1 BFSP1 BHLHE40 BIRC2 BLCAP BRD2 BZW1 C1GALT1 C1orf35 C5orf46 C6orf52 CAB39 CACNA1C CALM2 CALM3 CAMK1 CAMK2D CAMK2G CAMTA2 CAP2 CAPN1 CBR3 CBX8 CCBE1 CCDC124 CCDC148 CCDC85C CCDC86 CCN1 CCN2 CCNK CCNYL1 CD163L1 CD2AP CD2BP2 CDC25C CDC42EP1 CDC50A CDH4 CDHR3 CDK6 CDKN2C CDR2 CDS1 CDV3 CENPE CENPM CENPN CEP15 CEP55 CEP57L1 CFAP20DC CFAP68 CFL2 CHD1 CHMP4B CHMP6 CHN1 CHPF2 CHUK CIRBP CITED2 CLASP1 CLASP2 CLCN4 CLDND1 CLK1 CLSTN3 CLTB CLTC CMKLR2 CMTM3 CNKSR3 CNN2 CNOT3 CNOT7 CNTROB COL12A1 COL5A1 COLEC10 COPB1 COQ10B CORO2B CRADD CRAT CREB1 CREB3 CREB3L2 CREB5 CRKL CSNK1A1 CSNK1G2 CSRP1 CTDSPL CTU2 CUL4B CUL5 CUX1 CYB561 CYLD CYP20A1 CYTH1 DAP DAPK3 DCAF1 DCTN3 DCTN4 DDA1 DDAH1 DDX60 DEF8 DEGS1 DENND2A DENND5A DGKZ DIAPH3 DICER1 DIDO1 DIO2 DIS3L DKK1 DLGAP4 DNAJA2 DNAJB2 DNAJB4 DNTTIP1 DOP1B DPF2 DPYSL3 DRAM1 DRD2 DSG2 DST DSTN DTL DTNA DUSP1 DVL1 DYNC1I2 DYNLL1 DYNLL2 DYRK1A DYSF E2F3 E2F7 EBAG9 ECE2 EEF1A2 EEF1D EFNA5 EFR3A EGFR EHD1 EIF4A2 EIF5 EIF5AL1 ELAPOR1 ELAVL1 ELF1 ELL2 ELOVL6 ELP1 ENAH ENTPD4 EPHA2 EPHB2 EPHX1 EPN1 ERRFI1 ESM1 ESS2 ESYT1 EXOC2 EXT1 EZR F3 FAM120A FAM131A FAM168B FAM20C FAM24B FAM3C FAM50A FAM53C FAM91A1 FAT1 FBLIM1 FBXL3 FBXO34 FBXO8 FBXW2 FGF1 FGF13 FHL2 FHL3 FIGN FIGNL1 FLNA FLNC FOSL2 FOXA1 FOXD1 FOXG1 FOXN3 FOXO3 FOXP1 FOXP4 FSTL3 FURIN FZR1 GADD45A GALNT11 GAS6 GATA6 GATD1 GCNT2 GDA GEM GFRA1 GLIPR1 GNA12 GNAI2 GNPNAT1 GOLPH3 GOLT1B GOT1 GPC1 GPCPD1 GPX8 GRAMD2B GRB2 H2BC11 H2BC12 H2BC15 H2BC5 H3-3B HAPSTR1 HAUS2 HBS1L HDAC9 HDLBP HEBP2 HHIP HIKESHI HIPK1 HIVEP2 HLA-E HMGXB4 HNRNPD HNRNPL HNRNPU HOMER3 HOXA3 HOXA5 HOXB7 HOXC6 HOXC9 HPCAL1 HRH1 HSF1 HSF2BP HSPA4L HSPB7 HTATIP2 ICE2 ID1 IDH3A IER2 IFNAR1 IFRD1 IGF2R IKBKB IL15 IL1B IL6ST IMPDH1 ING3 INHBB INO80 INPP5A INSIG1 INSIG2 INTS6 IP6K1 IRF2BP2 IRGQ IRS1 ISOC2 ITGA3 ITGAV ITGBL1 JAG1 JDP2 JOSD2 JPT1 JUN JUND KAT5 KCNK6 KCNMA1 KCTD1 KCTD12 KDELR1 KDELR2 KEAP1 KIAA2013 KIF3C KLC1 KLF10 KLHL12 KLHL21 KLHL4 KPNA4 KRT80 LACTB LANCL1 LANCL2 LARP6 LARP7 LASP1 LCLAT1 LENG8 LETM2 LHX4 LIF LIMA1 LIMS1 LIN52 LMBR1 LMNB2 LMO7 LOX LPAR1 LPIN2 LPP LRCH1 LRP10 LRRC42 LRRC59 LRRFIP1 LTBP1 LYPLAL1 LYRM2 MAD2L2 MAFK MAGEA10 MAMLD1 MAP1B MAP1LC3B MAP2K1 MAP3K9 MAPK1IP1L MAPRE1 MAPRE2 MARCKS MAST4 MATCAP2 MAX MBD2 MBD3 MBIP MBNL1 MCFD2 MCRIP2 MCUB MDC1 MED30 METTL1 METTL5 MEX3C MFN2 MICALL2 MIDN MKNK2 MMGT1 MMP1 MRM3 MRPL14 MRPL27 MRPL4 MSRA MSRB3 MT2A MTCH1 MTHFD2L MTRF1L MXRA7 MYADM MYBL2 MYH9 MYO6 MYPN NAMPT NANP NAPA NAPEPLD NAT14 NCAPH NCK1 NCOA5 NDC80 NDST1 NDUFA10 NDUFB2 NECTIN2 NEK6 NETO2 NF2 NFIX NFKBIB NIBAN1 NINJ1 NIPA2 NKRF NMNAT2 NOL9 NPEPPS NPTX1 NR2C2AP NR2F2 NR3C1 NRDC NRG1 NRIP1 NRIP3 NRP1 NSD2 NUAK1 NUP188 NUP214 NUP50 NUP98 ODC1 ODF2 ODR4 OGA OPA3 OPTN ORAI1 ORAI2 ORC2 ORMDL3 OSBPL1A OSBPL8 OSTF1 OTUD4 OXR1 OXTR P3H2 PABPN1 PAF1 PAFAH1B2 PAK2 PALLD PALS1 PAQR3 PARD6B PARP2 PARP6 PCDH7 PCDHGA7 PCGF3 PCGF5 PCNX1 PCYT2 PDGFC PDHX PDXK PDZD8 PEA15 PEG10 PELO PFN1 PGS1 PHACTR2 PHF20L1 PHLDA1 PHLDB1 PHLPP2 PIAS3 PILRB PINK1 PKD1 PKP3 PKP4 PLAGL1 PLAU PLAUR PLEKHB2 PLEKHM1 PLK4 PLOD2 PLPP1 PLPP5 PLRG1 PLXNB2 PMAIP1 PMEPA1 PMM1 PNPLA2 POFUT1 POLE4 POM121 POM121C PON2 POP4 PPIF PPIG PPM1A PPP1R12C PPP1R14A PPP1R15B PPP1R1C PPP1R2 PPP2CA PPP2CB PPP2R1A PPP4R1 PPP4R3A PPP6R2 PRCD PRDM4 PRICKLE1 PRKACB PRKAG2 PRNP PROCR PSD3 PSMD3 PTCH1 PTER PTGFR PTHLH PTPN14 PTPN18 PTPRK PTPRN PTPRR PTS PURB PXDN RAB11B RAB21 RAB2A RAB3B RAB5A RAB5IF RALBP1 RALGPS2 RANBP9 RAP2B RAPGEF2 RAPGEF6 RARG RASAL2 RASSF1 RB1 RBBP6 RBBP8 RBFOX2 RBM12 RBM18 RBM3 RBM42 RBMS1 RBMS3 RC3H2 RCBTB2 RDX RELA REPIN1 REST RFX1 RHBDF2 RHEB RHOC RHOG RIN2 RIPK2 RNF11 RNF139 RNF19A RNF24 RNF26 RNF7 RNPEPL1 ROCK1 ROS1 RPL36AL RPP14 RPP38 RPRD1A RPTOR RRAS RRM1 RRP1 RRP1B RTN4 RUNX1 RUNX2 RWDD4 S1PR3 SAMD12 SATB2 SBF1 SCG2 SCG5 SCLT1 SCN1B SDC4 SDK1 SEC14L1 SEC16A SEC23A SEC23B SEC24D SEC61B SENP2 SERAC1 SERTAD3 SETD7 SFXN3 SGMS2 SGO2 SGTA SH2B3 SH2D5 SH3BP4 SH3RF1 SHISAL1 SIN3B SKAP2 SKIC2 SKIL SLC10A3 SLC13A3 SLC14A1 SLC16A3 SLC25A37 SLC25A46 SLC31A1 SLC35A5 SLC35B3 SLC35E1 SLC35F5 SLC38A1 SLC39A13 SLC46A3 SLC4A7 SLC61A1 SLC7A6 SMAD2 SMAD3 SMARCD3 SMARCE1 SMCHD1 SMURF2 SNAP25 SNAPC1 SND1 SNX18 SOCS3 SOCS4 SOX12 SOX9 SPAG4 SPATS2L SPG7 SPIRE1 SPRED2 SPTAN1 SRM SRP54 SRRM2 SRSF1 SRSF5 SRSF6 SS18 SSBP1 SSC5D SSX2IP ST6GALNAC4 STAMBPL1 STARD3NL STAT3 STAT5B STC2 STIM1 STK16 STK4 STX4 STXBP2 STYX SUMO3 SUN1 SUPT5H SUSD1 SYNJ2 SYT1 TAB2 TACC2 TACC3 TAF2 TAF7 TAOK2 TAOK3 TAX1BP3 TBC1D10B TBC1D23 TBP TCEAL1 TCEAL3 TCEAL4 TEAD1 TENT5A TES TET2 TEX14 TGFB2 THAP4 THBD THBS2 THOC1 THUMPD1 TIFA TINF2 TJP1 TJP2 TLK1 TLN1 TM9SF1 TMBIM1 TMEM164 TMEM165 TMEM167B TMEM183A TMEM200A TMEM200B TMEM201 TMEM217 TMEM218 TMEM250 TMEM263 TMEM40 TMEM92 TNFRSF12A TNIP2 TOB2 TOP2B TOR2A TP53INP2 TPM4 TPRA1 TRA2A TRAK1 TRAPPC8 TRIM26 TRIM28 TRIM8 TRIML2 TRMO TRMT61A TRNT1 TROAP TSC1 TSC22D2 TSHZ1 TSPAN5 TTC3 TTC7A TTK TTL TUBB TUBB2A TUBB6 TWSG1 TXLNA TXNL4B U2AF1L4 UBA5 UBAP1 UBAP2 UBE2D1 UBE2H UBE2J1 UBE2J2 UBE2S UBN1 UBN2 UGDH UNKL USP37 USP38 USP42 VANGL1 VAPA VAPB VASP VCAN VEGFA VGLL4 VIT VPS37B VPS4B WBP4 WDR1 WDR20 WDR33 WDR36 WDR47 WDR5 WEE1 WIPF1 WIPF2 WIZ WNT5B WTAP XAF1 XBP1 XRCC4 YAP1 YEATS2 YES1 YIF1B YKT6 YPEL5 YTHDF3 YWHAG YWHAH YWHAQ YY1 ZBED8L ZBTB35 ZBTB38 ZC3H7A ZC3H7B ZDHHC2 ZDHHC9 ZFHX4 ZFP41 ZMAT4 ZMYND11 ZMYND19 ZNF195 ZNF256 ZNF266 ZNF275 ZNF280D ZNF367 ZNF410 ZNF415 ZNF438 ZNF468 ZNF507 ZNF521 ZNF552 ZNF562 ZNF565 ZNF57 ZNF574 ZNF576 ZNF583 ZNF616 ZNF639 ZNF668 ZNF697 ZNF703 ZNF827 ZNF836 ZNG1E ZYX

Column: Table_1.xlsx-Regulons-NFIB
Genes (109): ADAMTS1 ADAMTS6 AHCTF1 AKAP12 ANK3 ARSJ ATP8B1 BBX CC2D2A CCBE1 CCDC80 CDK6 CEMIP2 CEP57 CEP57L1 COBLL1 COL12A1 CREB5 DIO2 DLX1 DNAJB6 DPY19L1 DUSP1 E2F8 EFNA5 ELMO1 EMP2 EPB41L2 EPHB2 FAM171A1 FAM53C FGF13 FOXA1 FOXP1 FST GABRA2 GLIS3 GNB2 GRK5 HCFC1 HOXA3 HOXA4 IGF2BP3 INHBB JUN KCNMA1 KLF5 KLF9 LIFR MAMLD1 MAP3K4 MBNL2 MCUB MEIS2 MLLT6 MTHFD1L NFIB NGF NHS NPAS2 NR2F2 NRIP1 NRP1 NUAK1 OSBPL3 PALLD PCDH10 PDE1C PEX2 PFN1 PHLDB2 PPARG PRR12 PSIP1 PTPRK RBM47 RFX1 RGS7 RLIM RPS19 SALL1 SAMD4A SEMA3A SERTAD4 SGMS1 SLC14A1 SLC38A1 SLIT2 SMAD3 SMARCA2 SPEG STC2 TES TFAP2C TLE1 TLE4 TRPS1 UACA UTRN VANGL1 VEZF1 WIPF1 WLS YAP1 ZBTB38 ZIC2 ZMYND8 ZNF462 ZNF804A

Column: Table_1.xlsx-Regulons-FOSL1
Genes (1251): AAK1 AARS1 ABCF2 ABI2 ABL2 ABLIM1 ABLIM3 ACOT9 ACTN1 ACTN4 ACTR1B ACTR2 ADAM15 ADAM9 ADAMTS1 ADAMTS6 ADAMTSL1 ADAT1 ADCY3 ADGRF1 ADI1 ADNP2 ADORA2B AGPAT4 AGPS AHCTF1 AHNAK AIG1 AJAP1 AK5 AKAP1 AKAP12 AKAP9 AKNA AKR1B1 AKT1 AKT3 ALAS1 ALCAM ALDH1A3 ALDH3B1 ALPK2 AMFR AMIGO2 AMN1 AMOTL1 AMOTL2 AMT ANAPC1 ANAPC10 ANAPC11 ANGPT1 ANKRD1 ANKRD11 ANKRD13A ANKRD28 ANKRD42 ANLN ANPEP ANTXR1 ANTXR2 ANXA1 ANXA10 ANXA2 AOPEP AP1G1 APBB2 APEX2 APOBEC3B AR ARAP3 ARHGAP10 ARHGAP18 ARHGAP24 ARHGAP29 ARHGDIB ARHGEF1 ARHGEF10 ARHGEF12 ARHGEF2 ARL4A ARL4C ARL4D ARL6IP1 ARPC1B ARRB2 ARRDC1 ARSJ ASAP2 ASB1 ASH1L ASL ASPM ASXL1 ATAD2 ATF2 ATF4 ATG5 ATIC ATL3 ATN1 ATP1B1 ATP2B1 ATP2B4 ATP8B1 ATXN7L1 AXL B4GALT1 B4GALT2 B9D1 B9D2 BAG2 BAIAP2L1 BAZ1A BAZ1B BBS7 BCAR3 BCAT1 BCAT2 BCL2L1 BCL9L BDNF BEND7 BGN BICD1 BIRC2 BIRC3 BLVRA BLVRB BMAL2 BRCA1 BRD7 BUB1 BUB3 C12orf75 C1GALT1 C1QTNF1 C1orf53 C2orf69 C6orf141 C8orf48 CA12 CAB39 CACNB3 CACNG4 CALB2 CALCOCO2 CALM1 CALM2 CAMK1 CAMK2N1 CANT1 CAP2 CAPN2 CAPNS1 CARD10 CARD19 CARD8 CARHSP1 CASKIN2 CASP8 CAST CAV1 CAV2 CAVIN1 CAVIN3 CBR3 CBX6 CCBE1 CCDC12 CCDC144A CCDC150 CCDC50 CCDC68 CCDC92 CCDC9B CCN1 CCN2 CCNA2 CCNF CD109 CD151 CD44 CD59 CD82 CDA CDC14B CDC25C CDC42EP1 CDC42EP2 CDC42EP3 CDC42EP4 CDCA8 CDH13 CDH2 CDH4 CDIN1 CDK14 CDK15 CDK5RAP2 CDK6 CDK7 CDKN2AIP CDKN2C CDR2 CDV3 CEBPB CEBPG CENPF CENPP CEP15 CEP152 CEP63 CEP83 CEP97 CFAP20DC CFAP97 CFLAR CHAC2 CHD1L CHD2 CHEK1 CHML CIRBP CIZ1 CKAP4 CLCF1 CLIC1 CLIC4 CLIP1 CLSPN CLU CMIP CMKLR2 CNOT1 CNOT12 COCH COL12A1 COL13A1 COL18A1 COL1A1 COL1A2 COL27A1 COL4A2 COL5A1 COL5A2 COL6A1 COL6A2 COL7A1 COLEC12 COPS6 COPS7B COQ9 COTL1 COXFA4L3 CPA4 CPAP CPNE2 CPNE7 CRADD CRCP CREB3L1 CREB3L2 CREB5 CREBBP CRIM1 CRPPA CSE1L CSNK1A1 CSNK1E CSPG4 CSRNP1 CSRP1 CTDSPL2 CTNNAL1 CTTNBP2NL CUEDC1 CUL4A CWC22 CXCL8 CYB5R3 CYC1 CYLD CYTH2 DAG1 DCAF1 DCBLD2 DCTD DDAH1 DDR2 DELE1 DENND3 DEPDC1 DGKZ DHFR DHODH DHX38 DIAPH1 DIAPH2 DIAPH3 DKK1 DLC1 DLGAP4 DLST DLX1 DMAC2L DNAH2 DNAJB1 DNAJB4 DNAJC2 DNASE1L1 DNM1 DNMBP DOCK5 DOT1L DPYD DPYSL3 DST DTL DTX2 DUSP14 DUSP6 DUSP7 DVL1 E2F8 ECE1 ECPAS ECSCR ECT2 EDN1 EEF1A1 EEF2KMT EFHC1 EFHD2 EHBP1L1 EHD1 EHD2 EIF2AK2 EIF2AK4 EIF3F EIF5 ELAVL2 ELF4 ELK3 ELL2 ELOVL1 ELP1 EMD EMP1 EMP2 EMP3 ENOSF1 ENPP1 EPAS1 EPB41L4B EPHA2 EPHB2 EPOR ERCC1 ERCC6L ERF ERLIN1 ERRFI1 ESF1 ESM1 ESPL1 ETS2 ETV1 EVI2A EVI2B EXT1 EXT2 EZH2 EZR F2RL2 FADS1 FAF1 FAM110A FAM111B FAM120A FAM120AOS FAM13B FAM167A FAM180A FAM20B FAM20C FAM3A FAR1 FAT1 FAT4 FBN1 FBXO48 FBXO5 FBXW11 FERMT1 FERMT3 FGF1 FGF13 FGF5 FGFR1 FHL2 FIBCD1 FLNA FLNC FNIP1 FOSL1 FOSL2 FOXG1 FOXN3 FOXP1 FRMD6 FSCN1 FST FSTL3 FUT8 FXR2 FZD2 G0S2 G2E3 G6PD GABPB1 GABPB2 GADD45A GADD45B GALNT14 GALNT6 GAP43 GAS2L1 GAS6 GATA2 GATAD1 GCHFR GCNT1 GCNT2 GEM GFRA1 GJC1 GK5 GKAP1 GLG1 GLI2 GLI3 GLIPR1 GLIS3 GLYCTK GMPR2 GNA12 GNAI2 GNAQ GNB2 GNG12 GNPNAT1 GOLIM4 GPATCH2 GPBP1L1 GPC1 GPR176 GPRC5A GPX1 GRAMD2B GSDMD GTF2F2 GTF3C4 GTF3C5 H2AC11 H2AX H3-3B HACD4 HAUS5 HAUS7 HAUS8 HBEGF HDAC7 HDAC9 HDGF HDHD3 HEMK2 HERPUD2 HES1 HGS HHIPL2 HIPK2 HLA-B HMBS HMGA1 HMGA2 HNRNPA1L2 HNRNPH1 HNRNPU HOXB7 HPCAL1 HRH1 HS3ST3A1 HSP90AA1 HSPA1B HSPA4L HTATIP2 HTR1F HYCC1 HYLS1 ICMT ID1 IER2 IER3 IER5 IFT22 IFT38 IFT74 IGF2BP1 IGF2BP2 IGFBP3 IGFBP4 IGFBP6 IGFN1 IKBIP IKBKB IKBKG IL1B IL1RAPL1 IL24 IL7R INF2 ING2 INO80 INO80D INTS12 INTS7 IPO5 IPPK IQGAP3 IRAK1 IRF1 IRF2BP2 IRS1 IRX3 ITGA1 ITGA2 ITGA3 ITGA4 ITGA5 ITGA6 ITGB1 ITGB4 ITGB5 ITPKA ITPR3 ITPRIPL2 ITSN2 JPH2 JUN KANK2 KAT5 KATNAL1 KCNG1 KCNMA1 KCNN4 KCTD6 KCTD9 KEAP1 KIAA0040 KIAA0586 KIF11 KIF14 KIF18A KIF24 KIF4A KIFC3 KIRREL1 KIRREL3 KITLG KLF10 KLF4 KLF5 KLF7 KLHL12 KMT5A KNL1 KPNA3 KPNA4 KRT14 KRT15 KRT18 KRT7 KRT8 KYNU LAMA3 LAMB1 LAMC1 LAMC2 LARP1B LARP6 LARP7 LASP1 LAT LATS2 LBR LDB2 LDLR LETM2 LGALS1 LHFPL6 LIF LIMA1 LIMCH1 LIN9 LIX1L LMNA LMNB2 LMO4 LMO7 LNPEP LOX LOXL1 LRATD2 LRRC15 LRRFIP1 LRRFIP2 LSM6 LTBP3 LTBR LYRM1 MACROH2A1 MAFK MAGI1 MALT1 MANBAL MAP1B MAP2K1 MAP2K3 MAP4K4 MAP7D1 MAP9 MAPK1IP1L MAPKAPK2 MARK2 MAST4 MAT2A MBD1 MBD2 MBNL1 MCL1 MCM10 MCTP1 MCUB MDM4 MECOM MED16 MED27 MED30 MELK MET METAP1 METTL26 METTL4 METTL5 MFHAS1 MFSD2A MGAT5B MGLL MICAL3 MIDN MIER1 MIPOL1 MKKS MLPH MME MMP2 MNAT1 MPG MPP4 MPRIP MRPL55 MRPS10 MSR1 MSRB3 MT2A MTCH1 MTMR11 MTSS1 MVP MXD3 MYADM MYBL1 MYEF2 MYEOV MYH9 MYLK MYO1C MYO1E MYOF N4BP1 NAA38 NALF1 NAV3 NBEAL1 NCEH1 NCKIPSD NDFIP2 NDRG1 NECTIN2 NEDD1 NEDD4 NEDD4L NEGR1 NEIL3 NEK2 NEK6 NEK7 NET1 NETO2 NEXN NF2 NFE2L2 NFE2L3 NFIB NFIC NFYB NGEF NGFR NHS NIBAN1 NIBAN2 NID1 NID2 NINJ2 NLRC5 NMNAT2 NMT2 NOB1 NOP53 NOTCH2 NPC1 NPTX1 NR2C2AP NR2F2 NRDC NRG1 NRIP3 NRXN3 NSD2 NTM NTNG1 NUAK1 NUMB NUP107 NUP153 NUP188 NUP214 NUP35 NUP62 NUP88 NUP98 NXT2 OASL ODF2 OGFRL1 OLA1 OPA3 OPN3 ORC2 OSBPL6 OSMR OTUB1 OTUD4 P3H4 PABIR2 PABPN1 PAFAH1B1 PAFAH1B2 PAK1 PALM2AKAP2 PALS1 PARP2 PAWR PAX6 PBK PBX1 PCLO PCM1 PCNX2 PDAP1 PDCD1LG2 PDCD6IP PDE1C PDE4A PDGFA PDLIM1 PDLIM5 PDLIM7 PDP1 PDS5B PEA15 PER2 PFN1 PFN2 PGS1 PHACTR4 PHC2 PHF19 PHLDA2 PHLDB2 PIF1 PILRB PIM2 PIN4 PINK1 PIP5K1A PKN1 PKNOX1 PKP2 PKP4 PLAC8 PLAGL1 PLAT PLAUR PLCB4 PLEC PLEKHA2 PLEKHN1 PLIN2 PLIN3 PLK2 PLK4 PLP2 PMAIP1 PNP PNPLA8 POC5 POGLUT3 POLR1E POLR3E POM121C POU2F2 POU3F2 PPCDC PPP1R12C PPP1R13L PPP1R14B PPP1R15A PPP1R15B PPP1R1C PPP2CA PPP2R2A PPP2R3A PPP2R5E PRDM4 PRDM8 PRKAG2 PRKCI PRNP PROSER3 PRPF4 PRPS2 PRPSAP2 PRSS23 PRTFDC1 PSMD3 PSME2 PSME4 PSORS1C1 PTHLH PTMA PTMS PTPN12 PTPN14 PTPN22 PTPN23 PTPRF PTPRK PTPRN PTPRR PXMP2 PXN PXYLP1 PYGB QSER1 QSOX2 QTGAL R3HCC1 RAB28 RAB3GAP2 RAB3IP RACGAP1 RAD18 RAD21 RALB RALGPS2 RANGAP1 RAP1GAP2 RAPGEF2 RAPGEF3 RAPGEF6 RAPH1 RASA1 RASA3 RASAL2 RASSF1 RBBP8 RBFOX2 RBL1 RBM27 RBMS2 RBMS3 RBSN RCAN1 RCC1 REEP4 RELA RELB REXO1 RFESD RFWD3 RGS3 RGS4 RHBDD1 RHBDF2 RHOBTB3 RHOC RHOG RIN1 RIN2 RNASEH2C RND3 RNF182 RNF213 RNF220 RNF6 RNPEPL1 RNPS1 ROCK2 RPGRIP1L RPL17 RPL29 RPL6 RPL9 RPS16 RPS6KA4 RRAS2 RRM2 RUMY1 RUNX1 RUNX2 S100A10 S100A16 S100A2 S100A3 SACK1G SAMD10 SAMD12 SAMD4A SAMD4B SAMD9L SATB2 SCARA3 SCG2 SDC1 SDC4 SDCCAG8 SDSL SEC14L1 SEC14L2 SEMA3A SERINC2 SERPINB2 SERPINB6 SERPINB7 SERPINB8 SERPINE1 SERTAD1 SERTAD2 SERTAD4 SGF29 SGO2 SH2B3 SH2D4A SH3BP5L SH3GLB2 SH3KBP1 SH3RF1 SHC1 SHROOM3 SIN3A SIPA1L1 SIRT7 SIX4 SLC16A2 SLC16A3 SLC1A5 SLC20A1 SLC25A19 SLC25A22 SLC25A37 SLC2A1 SLC38A1 SLC38A2 SLC39A9 SLC43A3 SLC48A1 SLC4A7 SLC4A8 SLC6A9 SLC7A1 SLC7A11 SLC8A1 SLFN11 SLFN12 SLIT2 SMAGP SMC4 SMCHD1 SMIM29 SMTN SMURF2 SNAPC1 SNCG SNTB2 SOX9 SP110 SP3 SPACA9 SPAG1 SPAG16 SPARC SPATS2L SPHK1 SPIN1 SPTY2D1 SQOR SRPK1 SRPX2 SRR SRSF1 SRSF2 SS18 SSBP2 SSX2IP ST6GALNAC4 STAG1 STAM2 STAMBPL1 STARD13 STAT6 STAU1 STAU2 STC1 STC2 STEAP2 STEAP3 STK10 STK17B STK33 STK39 STK4 STK40 STRN4 STX16 STX1A SUMO3 SUN2 SUV39H1 SVIL SYNE1 SYNJ2 SYT1 TAF12 TAGLN2 TAPBP TBC1D5 TBK1 TBL3 TBX3 TBXAS1 TCAF1 TCF4 TCOF1 TDP1 TEAD1 TEAD4 TENT4A TERF2 TES TEX264 TFB1M TFDP1 TFE3 TFF2 TFPI TFPI2 TGFB2 TGFBI TGIF1 TGM2 THAP4 THBS1 TIMP1 TIMP3 TINAGL1 TIPARP TIPE1 TJP1 TJP2 TLCD3A TLCD5 TLE4 TLK2 TLN1 TM4SF1 TM9SF4 TMCO4 TMEM109 TMEM11 TMEM158 TMEM250 TMSB4X TNC TNFAIP1 TNFAIP2 TNFRSF10B TNFRSF12A TNFRSF1A TNFRSF21 TNIP1 TNPO2 TNRC18 TOP2A TOR1AIP1 TPBG TPK1 TPM1 TPM2 TPM4 TPRA1 TPST1 TPX2 TRAF3 TRAM2 TRERF1 TRHDE TRIM25 TRIM5 TRIM58 TRIM59 TRIM6 TRIM8 TRIOBP TRIP10 TRIP6 TRMT1 TRMT61A TSC22D1 TSC22D2 TSHZ3 TSPAN4 TSPAN5 TTC21B TTF1 TTK TUBA4A TUBGCP3 TUT4 TWF2 UACA UAP1 UBA1 UBASH3B UBE2E3 UBE2R2 UBIAD1 UBTF UCK2 UFM1 UGGT1 UNK UPF1 USP12 USP13 UTRN VAMP4 VANGL1 VASP VCF1 VCL VDR VEGFA VEGFC VEZF1 VGLL3 VMA21 VPS37B VPS37C VPS4B VPS72 VSIR WASF2 WBP4 WDR31 WDR54 WDR89 WEE1 WIPF1 WNT5B WTAP WWC2 WWOX WWP2 XDH XPO1 XPO5 XPO6 YAP1 YWHAG YWHAH YY1 ZBTB17 ZBTB38 ZC3H7B ZDHHC2 ZDHHC5 ZDHHC7 ZEB1 ZFAND1 ZFAND2A ZFAND2B ZFHX4 ZFP36L1 ZFPL1 ZFPM2 ZGRF1 ZIC2 ZNF148 ZNF185 ZNF217 ZNF280D ZNF282 ZNF441 ZNF502 ZNF544 ZNF569 ZNF574 ZNF587 ZNF598 ZNF600 ZNF655 ZNF75A ZNF773 ZNF787 ZNF804A ZNF827 ZNF850 ZSCAN18 ZYX

Column: Table_1.xlsx-Regulons-IRF3
Genes (152): ABHD14B ACTL6A AMFR ANKRD11 ARHGAP18 ARHGAP21 ARNT ATG5 AZIN1 BAK1 BCL2L1 BCL2L13 BLCAP C1GALT1 CAB39 CDC25A CDS2 CENPT CEP250 CFAP20 CHMP4B CHPF2 CIAO2A CIAPIN1 CLCC1 CLOCK CLTA CLTC CNOT1 CNTLN CRABP2 CRTC3 CTCF CUL4B CXXC5 DCAF10 DDRGK1 DEDD DGKH DIAPH1 DIS3L DLX1 DNAJB14 DUSP14 DYSF EHMT1 EIF4G1 ELF4 ENAH ENTHD1 FBXO17 FKBP10 FLCN GABPB1 GOT2 GRB2 GTF2F2 HDGFL3 HLA-E HSBP1 IQGAP1 IRF2 KATNA1 KDELR2 KDM3B KDM4C KEAP1 KIF3B KPNA3 LZIC MACROH2A1 MAPK1IP1L MARK2 MBNL2 METTL5 MPRIP MRPL35 MYO6 NCK1 NF1 NFAT5 NOB1 NSD3 NUDT2 NUP188 NUP62 OGFOD1 OPHN1 OSTF1 PAFAH1B3 PATZ1 PHF5A PMM1 PNPLA8 PNPO POGLUT3 POLR2A POM121C PRKD2 PRPSAP1 PSMG4 PTPN1 PTPN2 RALGPS2 RAMP2 RBFOX2 RCOR1 RPP14 RTN4IP1 SCAMP4 SLAIN2 SLC35D2 SLC39A10 SMARCC1 SNAPIN SNRNP70 SNRPD1 SNTB2 SP100 SPTLC2 SRR STAT5B SURF4 TAF6 TBC1D10A TBC1D2 TBC1D23 TEX2 THY1 TRAPPC6B TRIM44 TSC22D4 TTC1 TUBA4A TUBG2 TXNRD1 UBAC2 UBE2E3 UPF2 VPS36 WDR33 WDR82 WNK1 WWP1 XIAP YLPM1 YWHAG YY1AP1 ZC3H18 ZC3H8 ZNF267 ZNF770

Column: Table_1.xlsx-Regulons-STAT1
Genes (739): A2M AAMP AASDH ABHD14A ABI2 ACADM ACAN ACAP2 ACOT8 ACSL4 ACTL6A ACTR1B ADAM15 ADAT1 ADD1 ADSS2 AFG3L2 AGL AGPAT1 AIDA AIFM3 AKAP11 ALCAM ALDH3B1 ALKBH5 AMMECR1 AMZ2 ANKRD44 ANXA3 ANXA4 AP1S3 AP2B1 APOBEC3B APOL6 APOLD1 APPBP2 APPL1 APTX ARB2A ARCN1 ARF6 ARFGEF3 ARHGAP15 ARHGAP18 ARHGAP32 ARHGAP33 ARID5A ARIH1 ARL13B ARL2 ARL2BP ARMCX2 ARPC5L ASNSD1 ASPH ASPHD1 ATF7 ATL2 ATM ATP11C ATP13A3 ATP2B1 ATP2B4 ATP6AP2 ATXN1 AZI2 AZIN1 B2M B3GAT2 BACH1 BAIAP2 BAZ1A BBLN BCHE BCL2L13 BCL7B BIRC6 BLTP3B BPHL BRPF3 BST2 BTN2A2 BTN3A2 BTN3A3 C1GALT1C1 C5orf24 C6orf47 C6orf52 C6orf62 CACNG4 CAMK2N1 CAPN7 CASK CASP8 CBFB CBR1 CBR3 CBX5 CCDC122 CCDC15 CCDC68 CCNI CCNK CD164 CDADC1 CDC42SE2 CDC7 CDIPT CDKN2D CDR2 CEBPG CENATAC CEP15 CEP152 CEP57L1 CFAP20 CFAP298 CFAP68 CGGBP1 CISD2 CKAP4 CLCN3 CLEC2B CLOCK CMAS CNIH3 CNOT9 CNRIP1 CNTROB COL11A1 COL1A2 COMMD10 COQ10B COQ6 CPA2 CPM CPOX CPS1 CPSF2 CRABP2 CREB1 CREB3 CREBL2 CRKL CRTAP CRYAB CSE1L CTHRC1 CXCL16 CXXC5 CYB5A CYBC1 CYP1A1 CYP20A1 DAAM1 DBF4 DCLRE1C DCP2 DDIAS DDX10 DDX17 DDX3X DDX59 DDX60 DDX60L DENND2C DGAT2 DGKD DHRS4L2 DHRS7B DHTKD1 DIAPH1 DICER1 DIS3L DLG1 DLX1 DLX5 DMXL2 DNAJB4 DNAJC10 DNAJC21 DNASE2B DNPEP DOCK10 DPH5 DR1 DRC8 DTX3L DUSP23 EBAG9 EFHC1 EGR3 EHD1 EI24 EIF1B EIF2AK2 EIF2B5 EIF4G1 ELF4 ELK3 ENAH ENC1 ENOPH1 EPS8 ERAP2 ERBIN ERGIC2 ESRP1 ETAA1 ETNK1 EVI5 EXOC5 EXOSC3 EXTL2 F12 FAM111A FAM120A FAM120AOS FAM76A FARSB FAT1 FBRS FBXO17 FBXO48 FBXO7 FES FHL2 FHOD3 FKBP7 FLII FLOT1 FN1 FOXN2 FRYL FRZB FUNDC1 FYB1 G2E3 GABARAPL1 GAL3ST4 GALK1 GALNT1 GALNT7 GANAB GBP1 GCAT GCLM GCNT1 GEM GEN1 GET1 GINS4 GJC3 GLI3 GLMN GNAI2 GNAQ GNB5 GNG5 GNPNAT1 GOLT1B GPSM2 GPX7 GPX8 GRAP2 GRSF1 GTF3C3 GULP1 HACD4 HAPLN3 HDAC3 HDGFL3 HDHD2 HES1 HLA-A HLA-G HLTF HMG20A HMGB2 HMGN1 HNRNPA3 HNRNPUL1 HOXA7 HOXB7 HPF1 HRH2 HS2ST1 HSCB HSPA2 HSPB6 HYAL2 ICMT ID1 IDH3A IFFO2 IFI16 IFI27 IFI44 IFI44L IFI6 IFIH1 IFIT1 IFIT3 IFT27 IFT52 IL11RA IL13RA1 IL17RA IL17RB IMMP2L INTS6 IPO9 IRF9 IRGQ ISG15 ITGAV ITPR3 ITSN1 JOSD1 KDELR3 KDM4D KEAP1 KHK KIAA2013 KIF13A KIF3C KIF6 KIFC3 KLF10 KLHDC10 KLHL36 KLHL5 KRABD5 KRIT1 LAP3 LARP1B LBH LDLRAP1 LGALS8 LIMD2 LIMK1 LIN52 LMO4 LONP2 LONRF3 LPP LPXN LRCH4 LRP10 LYPD1 MAD2L2 MAGED1 MAN1A2 MANBAL MANF MAP1LC3B MAP3K11 MAP7D1 MAPK1 MAPK6 MAPRE2 MARCKS MARK2 MBD1 MBOAT2 MBTPS1 MBTPS2 MCOLN3 MDC1 MED15 MEIG1 MEST MEX3C MFF MFGE8 MICAL3 MIER3 MLH3 MMGT1 MORC2 MORC4 MOSPD1 MPV17 MRFAP1L1 MSRA MSRB3 MT1A MTF2 MTHFD2L MTOR MTSS1 MX1 MXI1 MYD88 MYH9 MYO1C N4BP1 NBPF1 NCOA2 NCOA7 NDEL1 NETO2 NFAT5 NFATC2IP NFE2L2 NIPBL NOL12 NPEPL1 NR0B1 NR2F2 NRAS NRM NRSN2 NSD3 NT5DC2 NTAQ1 NUBPL NUDT2 NUDT21 NUP62 NXT2 OAS1 OAS2 OAS3 OASL OAZ2 OCIAD1 ORAI2 OSBPL1A OSBPL8 OSTF1 OXCT1 OXR1 PABIR2 PALLD PARP14 PARP9 PARVA PCDH7 PDE4B PDHX PDLIM5 PDS5A PEX19 PFKFB4 PGM2 PGRMC1 PHACTR2 PHF1 PHLDA1 PHLDA2 PHTF1 PHTF2 PI4KA PIGN PIGX PISD PKD2 PKN2 PLEKHA3 PLEKHA4 PLOD3 PLS3 PMEPA1 PMM1 POLR3GL PON2 PPCDC PPIL1 PPP1R12C PPP1R15A PPP1R2 PPP2CB PPP2R5C PPP2R5E PPP3CA PPP4R1 PRKACB PRKRA PRRG4 PSMB8 PSMB9 PSME3IP1 PTDSS1 PTPN21 PTPN23 PTPRN PURA PWWP2A PXK RAB22A RAB28 RAB2A RAB4B RAB5A RAD18 RAD50 RAD51C RAF1 RALBP1 RALGPS2 RANBP2 RANGRF RARB RASGRF1 RASSF1 RB1 RB1CC1 RBBP8 RBFOX2 RBM23 RC3H2 RDX RECQL RFK RGS1 RGS3 RHOBTB3 RHOQ RIGI RLBP1 RNF14 RNF168 RNF19A RNF5 RNFT1 ROBO3 ROCK1 RPGRIP1L RPL37A RPL39L RPL5 RPL9 RPP14 RPRD1A RPS16 RPS6KA3 RTL8A RTN2 RTP4 RUNX1 RXRG RXYLT1 SAMD4B SAMD9 SAMD9L SAP30 SBK1 SCAPER SCLT1 SCML1 SCOC SDF2 SEC22C SEC23A SELENOP SEMA4B SENP2 SERINC3 SESN3 SETD1A SETD7 SF1 SGO1 SGO2 SH3GLB1 SHC4 SHISA4 SHROOM4 SKA1 SLC20A2 SLC30A9 SLC35A4 SLC35E2B SLC37A4 SLC38A10 SLC39A7 SLC39A8 SLC48A1 SLC4A2 SLC66A1 SLC67A1 SLCO3A1 SLFN12 SLFN5 SLMAP SMAP1 SMARCAD1 SMPD1 SNX19 SOCS4 SP110 SP2 SP3 SPAG9 SPATA20 SPATS2 SPCS3 SPEN SPHK1 SRGN SRR SRSF1 SRSF2 SRSF4 SS18L2 SSBP2 SSH2 SSPN SSX2IP STAG3 STAT1 STAT2 STAU1 STK17B STRN STT3A STX17 STX4 SUMO2 SURF4 SUV39H1 TAF2 TAOK2 TAPBP TBC1D1 TBC1D10B TBC1D5 TBC1D9 TBL1XR1 TDP1 TEAD1 TEX264 TFG TGIF1 THAP12 THAP7 THBS2 TIAM1 TIMM9 TINF2 TLNRD1 TMBIM1 TMED3 TMEM115 TMEM123 TMEM14B TMEM158 TMEM165 TMEM192 TMEM214 TMEM220 TMEM33 TMEM45A TMEM54 TMEM60 TMEM9B TMSB15A TMX1 TMX4 TNS3 TOP2B TP53 TP53INP2 TPMT TRAPPC6A TRIM37 TRIM38 TRIM44 TRIM69 TRIOBP TRMT2A TRPV2 TSC22D4 TSGA10 TSPAN4 TTC9C TUBB2B TUG1 TUSC2 TXNIP TYW1 UBE2A UBE2J1 UBE2L6 UBE2W UBE2Z UBE3A UBL3 UBR4 UGDH UNC45A UNK UPF2 USO1 USP16 USP18 USP33 USP46 USP8 USP9X VAMP2 VANGL1 VAPA VDR VIRMA VKORC1L1 VPS13C WDFY1 WDFY2 WDR1 WDR44 WDR82 WNK1 WRNIP1 XAF1 XIAP YWHAB YWHAH ZBTB41 ZCWPW1 ZFP91 ZKSCAN5 ZNF281 ZNF302 ZNF318 ZNF362 ZNF410 ZNF629 ZNF644 ZNF654 ZNF816 ZNF83 ZNF93 ZNHIT6 ZSWIM7 ZWILCH ZXDB ZYG11B

Column: Table_1.xlsx-Regulons-STAT2
Genes (37): ADGRA2 ATP7A B3GNT2 BRWD3 COL18A1 COL1A2 CYP7B1 ELMO2 ESR2 FAM110B FHL1 GBP1 HERC6 IFI44L IFI6 IFIT1 IGFBP7 IQCK ITGA1 LPP LRRC15 MX1 NTN4 OAS2 OASL POU4F1 PRRG4 RNF144A SCRN2 SELENOP SLC67A2 SPG21 SSTR2 STAT2 STXBP6 TAB3 XAF1

Column: Table_1.xlsx-Regulons-IRF9
Genes (63): ADPRHL1 C6orf141 CCDC68 CCNO CLASRP COL1A1 CTTNBP2NL DALRD3 DCP1A DOCK2 DTX3L F2RL1 FOXF1 H2AC6 H2BC15 HERC6 HSPA2 IFI35 IFI6 IFIH1 IFIT1 IFIT3 IFITM1 IQCJ IRF9 LDB2 MT1F MX1 MXRA5 MXRA8 NECTIN2 NGLY1 NUDT7 OASL PCDHGA12 PDE4B PIP4K2B PLCB1 PTPRN RAP2C RARB RGL2 RLF RPS4Y1 RWDD4 SAMD9 SEC24C SEC31B SELENOP SHFL SLC35D1 SMYD2 SNCG SQOR SYTL3 TFPI2 TRAF1 TRIM47 XAF1 XRRA1 ZBTB26 ZNF221 ZNF513
